Gene lists read by software from the paper's tables and supplementary files (Rummagene). Names were converted to human gene symbols, whatever the organism studied; row order is not kept.

Genes (87): RABEPK, GAPVD1, HGFAC, SLC8A3, KCTD10, MVK, SOX5, CTNND1, DRD2, TTC12, SUDS3, MSRA, CNOT9, SYT14, ZDHHC5, MED19, TMX2, CYSTM1, CCDC17, VIL1, ARL17B, MYO1H, ANKK1, SGSM2, NUP153, ANKRD10, PARD3B, CELF4, IPO11, PPP6C, MMAB, UBE3B, CENPW, GRM8, MAP1LC3A, ARPP21, USP37, MAST2, MPDZ, H2BC5, SCAF11, MED24, SERPING1, SCAI, LRRC37A, NSF, MSANTD1, SELENOH, PIGU, PLCD4, ELAVL2, KLHL27, ARHGAP27, CACNA1E, LMO3, YWHAZ, CRHR1, TOX3, FAM8A1, KCNJ3, UGP2, LRRC8E, MAPT, STH, SPATS2, TAOK3, SPPL2C, ENAH, POU6F2, TAFA4, PFDN1, PLEKHM1, PAX6, PSCA, SPATA33, PCLO, CDH2, GPBP1L1, WNT3, CPSF6, KANSL1, TCF4, ZNF142, SIM1, KDM4A, BMAL1, FBXL17
Column: 41467_2018_3242_MOESM48_ESM.xlsx-Supplementary_Data_44-Unnamed_1
Caption: Supplementary Data 44

Genes (29): SPPL2C, SPI1, ZBTB6, RABGAP1, PSMC3, TENM2, URI1, NRXN1, STRBP, CRHR1, ZBTB26, NUP160, MED27, TMEM106B, PHF2, RC3H2, RERE, CSE1L, KANSL1, MBD5, SLC39A13, C1QTNF4, EFS, ATP11B, EXD2, NSF, FAM120A, OPCML, MAPT
Column: 41467_2018_3242_MOESM39_ESM.xlsx-Supplementary_Data_35-Unnamed_1
Caption: Supplementary Data 35

Genes (171): ZC3H7B, METTL13, SLC44A4, RANGAP1, KCTD10, EP300, ITGA2B, USF2, PEPD, FOXP1, NEK4, H3C12, IGSF9B, MACIR, ARL3, KIRREL3, DRD2, CSNK2B, PAX6, ZDHHC5, DPYD, FKBPL, FAM120A, DDX5, SUFU, HLA-DQA2, PTPRF, GLT8D1, KDM4A, NT5DC2, SNX19, SATB2, RASSF1, CYP17A1, ATRN, FBXL17, STAB1, DTD1, DENND1B, VRK2, GCC1, SND1, TOX3, WHR1, NT5C2, GPATCH8, TMEM115, BBX, FBXL19, NR4A3, GNL3, GABRA1, EHMT2, LRRC37A, MAPT, AIF1, CELF4, PAX4, PRRC2A, MTMR2, KLF11, RPS6KL1, STX4, GPANK1, SFXN2, CRHR1, PTCH1, MMAB, ZMYND10, SPPL2C, PALM, KANSL1, BRINP3, GPC5, SEMA3F, DLST, NDST3, SERPING1, ELP4, NSF, MAGI1, COA7, TCF4, CNNM2, BORCS7, ZNF559, GIN1, ALK, MED19, GNAI2, FAM76B, CTNND1, ITIH4, PAM, ZNF684, ZNF559-ZNF177, TRIM8, STX1B, FSCN3, PRSS53, MVK, BDNF, MSRA, CADM2, YLPM1, ATF6B, MYO1H, RBFOX1, NOTCH4, SEC24D, TMX2, PPARD, FANCE, YPEL3, WBP1L, LMTK1, RASEF, WSCD2, HLA-DRA, SETD1A, RORB, LPXN, TLR9, ZBTB16, TLCD3B, AS3MT, ITIH1, MSH5, SKIC2, SFMBT1, TMEM178B, OR5B17, ARL17B, CEP57, ERI3, PROX2, ARPP21, SOX5, STH, ZNF646, COQ8A, MUSTN1, CDH13, VARS1, TMEM161B, BAG6, PBRM1, CUL9, CAMTA1, HLA-DQB2, STIMATE-MUSTN1, CEP95, SELENOH, STIMATE, UBE3B, PLEKHM1, LSM2, WNT3, PRSS12, ARHGAP27, ZFP91, PSEN2, FSHR, GLIS3, LRRIQ3, USP34, FANCL, TNXB, AQR, AREL1, ALAS1
Column: 41467_2018_3242_MOESM44_ESM.xlsx-Supplementary_Data_40-Unnamed_1
Caption: Supplementary Data 40

Genes (29): KPNA2, NMUR2, ERBB4, RAPSN, FNBP4, PHF2, AGBL2, CELF1, SLC39A13, FAM120AOS, TCF4, AMZ2, FNDC3A, KBTBD4, ACP2, MTCH2, PTPRJ, DDB2, SLC16A6, FAM180B, NDUFS3, MADD, PTPMT1, NUP160, NR1H3, SPI1, PSMC3, MYBPC3, C1QTNF4
Column: 41467_2018_3242_MOESM23_ESM.xlsx-Supplementary_Data_19-Unnamed_1
Caption: Supplementary Data 19

Genes (85): DGKB, MMS22L, NTM, PRKD1, ELAVL2, WNT3, MVK, ANKK1, TAOK3, RAET1E, ACVR2A, NOS1, MAP1LC3B, GLIS3, CZIB, GAPVD1, POU6F2, MAGOH, KANSL1, CDH13, DRD2, KCTD10, H2AC6, TNXB, MBD5, ZDHHC5, SUGP1, SPTY2D1, ARL17B, FBXO31, TNC, ATXN7L2, CDH18, CTNND1, ZCCHC14, PTCH1, DCAF5, TM6SF2, MYBPHL, STX17, CSF1R, MYO1H, SCAF11, KIRREL3, FURIN, EXD2, SPPL2C, GAB2, TTC12, TMX2, SERPING1, GKAP1, CRHR1, CPT2, TECPR1, MAU2, PLEKHM1, CELF4, PTK2, ENAH, NSF, CTDP1, CACNA1E, BTG3, FES, LRP8, SLC39A8, ARHGAP27, SORT1, TOX3, CYB561D1, SYT16, SUDS3, GRM8, STH, CABCOCO1, PSMA5, LRP11, SYPL2, MAPT, NCAM1, MMAB, LRRC37A, USP35, UBE3B
Column: 41467_2018_3242_MOESM47_ESM.xlsx-Supplementary_Data_43-Unnamed_1
Caption: Supplementary Data 43

Genes (94): H4C6, HBEGF, MMAB, SPATA32, H1-3, TMPRSS5, SLC35D4, NSF, MAPT, H2AC7, H2AC8, FOXN4, GAPVD1, ZDHHC5, HFE, PCDHA9, H4C5, H3C7, LRRC37A, PLEKHM1, TTC12, KCTD10, H3C6, TRAF3IP3, TMX2, HSPA5, IL20RB, H3C4, ANKRD10, ACACB, PCCB, GRM8, ARPP21, WNT3, UBE3B, MSANTD1, HOXB2, STH, MYO1H, CLP1, YPEL4, ARL17B, FMNL1, PPP6C, RMC1, RBFOX1, SPPL2C, RABEPK, ANKK1, GOLGA1, NPC1, DRD2, BTN2A2, TIMM10, H2BC9, SYT14, HTT, UTP25, PFDN1, CYSTM1, SCAI, H2BC5, SMTNL1, MED19, ARHGAP27, MSL2, SELENOH, LMO3, H4C8, LRRC37A2, CELF4, IRF6, SERPING1, FNDC3A, ACBD4, SRA1, CTNND1, CRHR1, H3C8, C1orf74, MVK, ARL17A, KANSL1, BTBD10, UNG, H4C4, BMAL1, ARPC5L, APBB3, PPP2R3A, STAG1, BTN3A2, RGS12, HOXB7
Column: 41467_2018_3242_MOESM32_ESM.xlsx-Supplementary_Data_28-Unnamed_1
Caption: Supplementary Data 28

Genes (94): RERE, ADAMTS6, RC3H1, POLR3H, VKORC1, TMEM115, TRIM23, STX1B, STX4, TSNARE1, RABGAP1L, CSDC2, WBP1L, ENO1, AS3MT, PRSS53, SLC45A1, LMTK1, APEH, CDH13, IFRD2, PRSS36, WBP2NL, CYB561D2, L3MBTL2, BAIAP2, GNAI2, TEF, SLC25A17, ACVR2A, BCKDK, PMM1, DARS2, HYAL3, RANGAP1, RBX1, DNAJB7, NCAM1, BORCS7, SERPINC1, MCHR1, HYAL1, PPWD1, DTD1, SGTB, VWDE, CACYBP, RNF40, SETD1A, CCDC134, CADM2, ORAI3, XPNPEP3, C3orf18, EP300, HEMK1, SEC23B, TMEM106B, RASSF1, RBBP9, SFXN2, CHADL, CACNA2D2, TRAPPC13, FBXL19, GNAT1, MRPS14, CENPK, NLN, ZNF668, SAMD5, ANKRD45, CFAP119, GALNT10, MEI1, KAT8, HSD3B7, ADGRB1, TMEM161B, PHF5A, CTF1, TOB2, SNU13, LSMEM2, SEMA3F, RBM6, ZC3H7B, FOXP2, ZNF646, DZANK1, FNDC3A, ITGAX, ACO2, DESI1
Column: 41467_2018_3242_MOESM29_ESM.xlsx-Supplementary_Data_25-Unnamed_1
Caption: Supplementary Data 25

Genes (145): GOLGA6L10, TCTA, ACP2, NSF, SNAI3, OR4C46, OR4C15, GALNT16, OR8I2, LRRC37A2, DCC, HARBI1, HCN1, OR4C11, QRICH1, CRHR1, WNT3, HOXB2, GMPPB, WDR12, ERBB4, DAG1, SPATA32, ITSN2, ABI2, MLH3, PABPN1L, BSN, PABPC1L, TRIM48, PLEKHM1, ARL17B, WDR6, INKA1, DDB2, DCAF5, CELF4, KLHL29, NR1H3, TMEM158, FKBP1B, MFSD2B, WDCP, HOXB7, GOLGA6L9, OR4C13, KCNS1, SPPL2C, PGF, TLR4, ARL17A, CTU2, AMT, USP4, CDHR4, ZNF507, BLTP1, RAPH1, ACYP1, GOLGA6L19, RNF166, TP53I3, FMNL1, RHOA, FAM117B, OR4C12, FAM228A, GNG12, ACTN1, UBA7, NEK9, APEH, MAPT, ATG13, ARHGAP27, CDH10, DOCK3, NBEAL1, GPX1, EIF2B2, IL2, AREL1, STK4, CELF1, PLCL2, C1QTNF4, ARFGAP2, RNF123, FNBP4, UBXN2A, CPEB1, ATAD2B, CYP20A1, FN1, CKAP5, MST1, FOLH1, DAZL, ARHGAP1, RPS17, WFDC12, FAM228B, CSTPP1, ACBD4, RPS6KL1, TOMM34, OR4A5, TBC1D21, LRP4, MADD, TRAPPC2L, AP3B2, OR8H2, MVD, IP6K2, FNDC3A, DPY19L3, TCF4, C3orf62, F2, PFN4, SAXO2, CADM2, PACSIN3, PROX2, FCF1, ICA1L, KANSL1, RBM6, EXD2, AMIGO3, NICN1, STH, STOML1, LRRC37A, LTBP2, LARS2, MST1R, YLPM1, DLST, KLHDC8B, BARD1, MYBPC3, GOSR2, OR4A16
Column: 41467_2018_3242_MOESM26_ESM.xlsx-Supplementary_Data_22-Unnamed_1
Caption: Supplementary Data 22

Genes (161): FANCL, ARHGAP15, CDH10, SNU13, PSMC3, ARHGAP27, ARHGAP1, DNAJB7, MTCH2, NR1H3, ARIH2, TCF4, ZCCHC14, P4HTM, CHADL, ARL17B, MEI1, CENPM, RBM6, SPATA32, NEGR1, BSN, IP6K2, HLA-G, RPS6KL1, HLA-F, POLR3H, NDUFS3, AMIGO3, XPNPEP3, AMT, TMEM106B, FBXL17, XRCC6, RANGAP1, UBA7, CELF4, LRRC37A, SPPL2C, FAM180B, VWDE, MYBPC3, YLPM1, ARFGAP2, TRIM31, TMEM120B, RHOA, PGF, RFWD3, C1QTNF4, HPD, TLR4, AGBL2, RNF123, HOXB2, USP4, KBTBD4, FBXO31, FMNL1, NUP160, RAPSN, SLC39A13, TTC12, DDB2, CCDC134, WNT3, ACP2, SOX6, PCDH17, FNBP4, ACYP1, PTK2, CSTPP1, CDHR4, STH, PROX2, KNTC1, WBP2NL, DESI1, ORAI1, HLA-A, PHF5A, MAPT, SPINK7, ARL17A, CHRAC1, INKA1, SLC25A17, MRPS14, QRICH1, GMPPB, NCOA5, MOG, FBXO38, ZC3H7B, LSAMP, USP19, DLST, SLC12A5, PMM1, DALRD3, DRD2, ACO2, PTPRJ, BBX, SERPINC1, CRHR1, DCC, FCF1, MORN3, NCAM1, WDR6, EYS, CACYBP, NICN1, ACBD4, GPX1, MAP1LC3B, FNDC3A, EP300, PLEKHM1, L3MBTL2, SLC5A11, AGO2, SPI1, FBXL4, MADD, NSF, DAG1, VRK2, RABGAP1L, CSDC2, HOXB7, TRIM27, TOB2, SREBF2, TEF, LAMB2, APEH, AREL1, GABBR1, KANSL1, GOSR2, CD40, CAMKV, TRAIP, ZFP57, NEK9, EIF2B2, TNRC6A, CELF1, LTBP2, GRM8, MST1, LRRC37A2, HTR4, PTPMT1, PLTP, ANKK1, MLH3, SMDT1
Column: 41467_2018_3242_MOESM25_ESM.xlsx-Supplementary_Data_21-Unnamed_1
Caption: Supplementary Data 21

Genes (161): ACSS2, RHOA, P4HTM, DYNLRB1, CRHR1, STX4, ZNF668, WNT3, MSRA, LAMB2, RANGAP1, GPX1, DESI1, PMM1, ZC3H7B, CCDC134, NDUFAF3, TNFRSF14, PHF5A, UBE3B, XPNPEP3, PIGU, ACBD4, GMPPB, GOSR2, TLR4, IP6K2, STH, DPYS, FANCL, DAG1, ORAI3, AMT, PRSS36, MAP1LC3A, WBP2NL, POLR3H, DPYD, SLC25A20, NSF, USP4, LRP12, CDH7, ACO2, ZNF646, INKA1, FEN1, QRICH1, HOXB7, KCTD10, BCL7C, ASIP, FBXL19, WDR6, GSS, BSN, MVK, GGT7, COL7A1, NME6, HOXB2, SLC26A6, MYO1H, RCN1, BCKDK, SIM1, KAT8, PANK4, CAMKMT, VRK2, TP53INP2, PRSS53, TEF, PRR14, ARL17A, AUTS2, CFAP77, ATRIP, ARPP21, SETD1A, FOXP2, ALCAM, NCOA6, TRPC4AP, MYRF, CADM2, BEST1, UNG, FBXL17, ZNF589, CIMIP7, HYAL3, MAPT, TCF4, C3orf62, L3MBTL2, MEI1, TTC34, HCN1, MYH7B, SPATA32, KANSL1, ITCH, BBX, ARHGAP27, ARL17B, PLCH2, KLHDC8B, USP19, MMAB, CELSR3, DNAJB7, ACACB, IHO1, NICN1, NCKIPSD, STX1B, TRAIP, SPPL2C, TMEM258, APEH, SLC25A17, FNDC3A, ARIH2, ITGAX, RNF123, SIX3, EP300, LRRC37A2, PAX6, NOS2, PXMP4, TREX1, CTF1, PRKAR2A, PLEKHM1, FADS3, CFAP119, RBM6, TOB2, HSD3B7, PRXL2B, CHADL, FADS1, LRRC37A, MMEL1, RNF40, DALRD3, FADS2, UBA7, CSDC2, AMIGO3, MMP16, LYRM9, TCTA, LGALS9, FMNL1, VKORC1, ZNF341, FOXN4, CCDC71
Column: 41467_2018_3242_MOESM22_ESM.xlsx-Supplementary_Data_18-Unnamed_1
Caption: 908 genes through positional mapping, eQTL mapping and/or chromatin interactions (see Methods; Supplementary Data **18**)  Supplementary Data 18

Genes (104): TEF, PTCH1, PARP8, USP4, POU6F2, WNT3, THADA, ARPP21, CYRIB, CCDC71, MMAB, ELAVL4, NCOA6, ASCC3, SNU13, FOXN2, FADS1, MSANTD4, STX1B, KANSL1, ZNF420, LRRC37A, CELF2, BBX, ARIH2, TCF4, BMAL1, ARHGAP27, ALCAM, TMEM258, FOXP2, SYT1, CDH7, QRICH1, MAPT, LRPPRC, GGT7, PLCH2, ZNF646, MVK, RANGAP1, ARL17B, GRM8, TOX3, L3MBTL2, MYO1H, TOB2, CSDC2, CRHR1, MYRF, POU4F2, GLP1R, FADS2, PRSS53, PRKAR2A, POLR3H, PNLIPRP1, FBXL17, FBXL5, SPPL2C, MSRA, RHOA, STX4, NSF, DRD2, CHADL, HCN1, TMEM106B, DAG1, AKAP10, PLEKHM1, ZFHX4, MAGOH, PIGU, HSD3B7, KDM3A, PIEZO1, UBE3B, ZNF668, CIMIP7, KCTD10, SIM1, USP19, DCC, PPFIA3, WDR6, SLC25A20, CC2D2A, SETD1A, MEI1, IHO1, SIX3, HRC, TRMT61A, LYRM9, PAX6, MAP1LC3A, ZC3H7B, FBXL19, P4HTM, CADM2, STH, PHF5A, EP300
Column: 41467_2018_3242_MOESM38_ESM.xlsx-Supplementary_Data_34-Unnamed_1
Caption: Supplementary Data 34

Genes (207): OR2J3, NCKIPSD, FOXN4, GPX1, MRPS14, ACBD4, SORCS3, CNTN5, CELF1, ELFN1, PAFAH1B1, GPX6, GABBR1, CENPV, LRP4, ZNF311, THRA, TMA7, MAPT, GMPPB, DAG1, NCOR1, C1QTNF4, DCC, ZFP57, ZKSCAN8, OR11A1, IHO1, AMIGO3, ZSCAN16, CASC3, APEH, CRHR1, ZKSCAN4, KANSL1, CCHCR1, ORC4, MST1R, CFHR2, F2, PIGL, HOXB7, OR5V1, OR14J1, LAMB2, FMNL1, HARBI1, KLHL29, KCTD10, AGBL2, SCAND3, TTC12, UBE3B, ARFGAP2, PTPRJ, MDK, MSL1, IFRD2, KLHL20, KCNJ3, ARIH2, TCF19, POU5F1, MRM2, TRPV2, SPATA32, MMAB, SLC39A13, ZSCAN31, MBD5, PSORS1C2, TCTA, ARHGAP27, CACYBP, LIN7C, ABHD16A, NDUFAF3, RERE, UNG, RAPSN, BSN, HYAL1, PSMC3, BTBD10, LSAMP, MADD, NKAPL, MST1, MAS1L, HLA-F, OR2J1, CELF4, HLA-A, PACSIN3, ACVR2A, NCR3, ZBTB37, CLUH, NR1H3, OR12D3, DDB2, CRB1, MFSD2B, P4HTM, GPX5, CSTPP1, FKBP1B, WDR6, ADORA2B, DALRD3, ZSWIM7, DARS2, SERPINC1, TRAIP, DRD2, NICN1, RNF123, CFHR4, TTC19, ZSCAN12, UBA7, ASPM, KLHDC8B, PGBD1, QRICH1, RBM5, HYAL3, ATG13, CCDC71, ZSCAN9, OR2B3, USP4, PLEKHM1, RABGAP1L, FAM180B, CENPL, MYO1H, PFN4, RBM6, ZSCAN23, KBTBD4, ANKK1, MVK, MAD1L1, SPI1, CKAP5, GSDMA, WDCP, BMAL1, GSDMB, BLTP1, METTL16, HLA-B, CAMKV, ORMDL3, AMT, DLGAP2, LST1, PSMD3, TRIM27, SEMA3F, GOSR2, GNAT1, NCAM1, FNDC3A, MTCH2, LRRC37A2, UBXN2A, ATAD2B, OR2W1, HLA-G, HOXB2, C3orf62, RC3H1, FANCL, ARHGAP1, LINGO1, NSF, MED24, MOG, IL2, PSORS1C1, MICA, VRK2, RHOA, ACACB, MON1A, MICB, DENND1B, ARL17A, CIMIP7, HLA-C, NUP160, ZKSCAN3, STH, NDUFS3, PTPMT1, WNT3, INKA1, ACP2, ARL17B, LRRC37A, SPPL2C, FNBP4, FAM228B, MYBPC3, NR1D1
Column: 41467_2018_3242_MOESM24_ESM.xlsx-Supplementary_Data_20-Unnamed_1
Caption: Supplementary Data 20

Genes (327): RPS6KL1, ZBTB12, ITIH1, HLA-B, TLR9, IRF4, PPT2, MICA, SFMBT1, VARS1, PLEKHM1, KCTD13, PPP4C, DOC2A, HLA-A, ZKSCAN4, HLA-DQB2, JMJD7-PLA2G4B, TAP2, ADGRB1, LRRC37A2, NT5DC2, SLC25A17, CHMP4B, CDIPT, MOG, DDX39B, VARS2, FCF1, PMM1, BAP1, ZC2HC1C, MPIG6B, EGFL8, OR11A1, LIN7C, SLC44A4, SKIC2, GDPD3, OR14J1, PPM1M, MEI1, PCBP4, ACBD4, MAPT, ACP2, RNF39, UBD, TCF19, PPP2R3A, MGA, ARL17A, CADM2, PHF7, OR2J3, GOSR2, MYBPC3, GSS, ITCH, NCK1, PSMB8, AS3MT, HSPA1L, NFIA, POLR3H, ARHGAP1, HLA-F, SPI1, RALY, HLA-C, CENPW, OR2H1, STAB1, MTCH2, CALHM1, OR2B3, HLA-DRB1, DSCAM, TMEM219, ALAS1, AGER, LY6G6D, GPSM3, C4B, SPCS1, MUSTN1, ASIP, ZFP57, ARL3, CALHM2, SPATA32, EDEM2, NT5C2, ZSCAN23, GLT8D1, TRIM27, HOXB2, TRPC4AP, TLCD3B, EHMT2, NOTCH4, ZKSCAN3, PRRT1, BORCS7, ATP6V1G2, PSMB9, NDUFS3, ZNF165, MCCD1, PBRM1, PBX2, BAG6, MLH3, FMNL1, TP53INP2, WHR1, ITIH3, GABBR1, MMRN1, C1QTNF4, CHADL, H4C11, DNAJB7, H4C12, TRIM31, SAPCD1, TEF, KANSL1, SLX1A, ZC3H7B, LY6G6C, LBR, NEU1, TRIM10, TSNARE1, HLA-DMA, PPP1R18, FBXO31, EIF2B2, ZSCAN16, CYP17A1, TWF2, ALDOA, TAC1, LRRC37A, HLA-DQB1, UQCC5, ZNF391, PXMP4, XPNPEP3, GPANK1, C6orf47, OR2W1, MICB, TOB2, EVI2B, CLIC1, CNNM2, TRIM26, FLOT1, HLA-DQA1, MAP1LC3A, PIGU, PLA2G4B, ZNF311, ABHD16A, NEK4, ARHGAP27, ACVR2A, ZCCHC14, ITIH4, DXO, PSORS1C1, TSBP1, ST13, DPYD, NELFE, C4A, BOLA2B, EVI2A, LSM2, NCR3, TRIM8, LY6G5B, INO80E, EP300, IRF2BPL, TNF, HOXB7, MSL2, HLA-DQA2, HLA-DOB, PSORS1C2, KLHDC4, CCHCR1, CIPC, MADD, ATP5MK, YLPM1, POLR1H, ZNF341, ACO2, NF1, HLA-G, RFT1, TBX6, LTA, VWA7, ATF6B, DENND1A, HSPA1A, CSNK2B, DDAH2, OMG, GGT7, NSF, SFXN2, RNF5, STH, PCDH9, SUFU, CSDC2, NFKBIL1, POU5F1, FBXL4, CFB, NEK9, GNL3, PHF5A, ASNS, PROX2, TNNC1, FKBPL, NCOA6, AIF1, DYNLRB1, FAM180B, TRIM15, HLA-DRA, MAPKBP1, PGF, STIMATE-MUSTN1, WDR82, MAS1L, TAOK2, PRRC2A, RAPSN, BTNL2, PPP1R11, STAG1, MAP1LC3B, SULT1A4, LST1, BOLA2-SMG1P6, FIMP1, H3C12, CRHR1, LY6G5C, PCGF6, SLC68A1, OR2J1, L3MBTL2, CYP21A2, OR2J2, HLA-DRB5, SLC35G2, CSTPP1, JMJD7, BRD2, ORC4, RAB11FIP4, SPPL2C, YPEL3, SULT1A3, SLC39A13, DNAH1, NR1H3, BDNF, CELF1, MYH7B, DDB2, FNDC3A, MAPK3, PGBD1, IL20RB, WNT3, LTBP2, CACNA2D1, DLST, ARL17B, MBD5, OR12D3, NPIPB11, DESI1, EXOC2, PCCB, MMP24, WBP1L, ACYP1, SNCA, TNXB, GLYCTK, GPX6, ACSS2, NISCH, RANGAP1, ZSCAN31, TRIM40, HSPA1B, DNAH14, TMEM63C, LY6G6F, OR2H2, C2, CORO1A, APOM, STIMATE, PTPMT1, ASPHD1, MVP, OR5V1, HLA-DMB, ZSCAN12, MSH5, ARFGAP2, AREL1, PSMC3
Column: 41467_2018_3242_MOESM27_ESM.xlsx-Supplementary_Table_23-Unnamed_1
Caption: Supplementary Data 23

Genes (246): CCHCR1, RBFOX1, ATF6B, PRRC2A, TOB2, NFKBIL1, VWA7, DNAJB7, CNNM2, NDST3, CCDC134, MICA, LTA, PPT2, TEF, POLR3H, PSMB8, RFT1, LY6G6C, TCF4, TWF2, EHMT2, NT5C2, AREL1, SLC25A17, NOTCH4, GIN1, AIF1, HLA-C, ECE1, ACO2, SKIC2, TNF, LST1, WBP1L, MSRA, APEH, ALAS1, GPANK1, GLT8D1, YLPM1, MEI1, WDR82, DDAH2, STIMATE, UNG, HSPA1B, ARL17A, GNL3, DXO, NCR3, TLR9, MYO1H, ARPP21, HOXB2, RASSF1, PHF7, ARL17B, PPP2R3A, PPIP5K2, PAX4, HLA-DMB, SAPCD1, CLIC1, XPNPEP3, IL20RB, C4A, ARL3, MVK, EIF2B2, HLA-DQA1, GNAI2, SFXN2, VARS1, FCF1, SPPL2C, SPCS1, UQCC5, LTBP2, ATP5MK, WBP2NL, FKBPL, NT5DC2, FOXN4, DNAH1, ST3GAL3, SLC35G2, ITIH1, KLF11, CAMTA1, MSH5, NEU1, NISCH, GRM3, MCHR1, GLYCTK, LY6G5B, LRRC37A2, GCC1, CEP57, BRD2, NSF, IFRD2, ZC3H7B, TRIM8, MED8, CYB561D2, UBE3B, PGF, SND1, PRSS55, KDM4A, MAPT, KCTD10, MPIG6B, RCN1, CHRM3, NEK9, CELF4, DENND1B, TNNC1, STH, LSM2, RNF5, PALM, ITIH3, PROX2, LRRC37A, ITIH4, EGFL8, LY6G6D, RBM6, TNXB, C6orf47, BAP1, NEK7, ACTR1A, LRRC4, HLA-B, C4B, HSPA1L, LSMEM2, PSORS1C2, BAG6, C2, DLST, PRKCD, RP1L1, STAG1, PPM1M, NEK4, TKT, MICB, HLA-DQB1, SEMA3F, KANSL1, CSNK2B, DDX39B, MACIR, SEMA3G, PBRM1, PRRT1, WNT3, HLA-DRB5, PAX6, MMAB, MTMR2, RBX1, PTCH1, RPS6KL1, CACNA2D2, DMAP1, GPSM3, SUFU, CYP17A1, NELFE, SLC44A4, ACYP1, HLA-DMA, STIMATE-MUSTN1, GNAT1, BORCS7, AS3MT, SPATA32, HLA-DRA, CFB, NTM, ATP6V1G2, WHR1, RANGAP1, TAP1, AGER, MUSTN1, MLH3, CYP21A2, BTNL2, L3MBTL2, SLC68A1, PSORS1C1, NCK1, CRB1, PTPRF, IGSF9B, CFHR3, CHADL, FLOT1, FNDC3A, GRM8, LY6G6F, MSL2, ARHGAP27, APOM, TSBP1, C3orf18, ABHD16A, ARTN, SFMBT1, HEMK1, FAM76B, HLA-DQA2, HYAL3, HLA-DOB, GOSR2, PSMB9, PLEKHM1, HLA-DQB2, EP300, TMEM115, HOXB7, FMNL1, BBX, HLA-DRB1, HYAL1, TAP2, B3GALT1, STAB1, PAM, PCCB, CADM2, PBX2, CRHR1, ZBTB12, CYS1, LY6G5C, HIVEP1, HSPA1A
Column: 41467_2018_3242_MOESM28_ESM.xlsx-Supplementary_Data_24-Unnamed_1
Caption: Supplementary Data 24

Genes (115): CD40, SDCCAG8, MFSD2B, ARHGAP27, H2BC15, PTCH1, NRP2, MVK, FAM120A, CNOT7, ARHGAP1, CAMTA1, NSF, WDR12, CARF, DCC, MYBPC3, NRXN1, RNF123, RBM6, MST1R, DRD2, TNXB, GLIS3, CLUH, CKAP5, CRHR1, TCF4, SPI1, LIN28B, KANSL1, SOX6, MAD1L1, DLGAP2, S100PBP, ITGA2B, CACYBP, IP6K1, RBFOX1, ARFGAP2, NICN1, UBE3B, FNBP4, MED24, RBM5, RABGAP1L, ARL17B, ICA1L, MADD, ATAD2B, NR1D1, CDHR4, TRAIP, CC2D2A, LRRC37A, YARS1, NPAS3, STH, KCNJ3, SLC39A13, IHO1, SEMA6D, SEMA3F, TTC12, H2AC6, NCAM1, PSORS1C1, CMKLR2, KCTD10, MYO1H, ANKK1, ARPP21, DAG1, MAPT, SORCS3, CSTPP1, UBXN2A, RERE, TMEM106B, NUP160, NOS1, LRP4, WNT3, PIGL, CREB3L1, ZRANB1, MMAB, VPS41, FANCL, NCOR1, PSMC3, C1QTNF4, WDCP, TCTA, NYAP2, BMAL1, CIMIP7, GPC6, RHOA, TAFA1, MON1A, PLEKHM1, CAMKV, AGBL2, ZSWIM7, PACSIN3, CACNA1E, PCLO, CNTN5, MST1, BSN, NHSL3, SPPL2C, VMP1, VRK2
Column: 41467_2018_3242_MOESM40_ESM.xlsx-Supplementary_Data_36-Unnamed_1
Caption: Supplementary Data 36

Genes (108): ZNF80, LRP8, PLEKHM1, CTDP1, NTN1, GPSM3, CACNA1E, HLA-B, FOXN4, WNT3, LRRC37A2, ACBD4, CLP1, MAPT, HLA-DQB1, NECTIN3, UBE3B, HOXB2, DCAF5, YPEL4, DRD2, FAM120AOS, SELENOH, KANSL1, KCTD10, TMX2, DDAH2, DXO, ZDHHC5, HMGXB3, MAGOH, HLA-C, ARHGAP27, SMTNL1, CRHR1, ARL17A, MVK, CSF1R, CZIB, HOXB7, TTC12, CDH13, FES, MED19, C4B, CFB, TIMM10, UNG, BAG6, DRD3, WHR1, PRRT1, VPS33B, ARL17B, POU6F2, PPT2, CPT2, LRRC37A, C2, TIGIT, TNXB, GRM8, CELF4, KCNG2, DENND1B, ATF6B, CYP21A2, GALNT16, ACACB, SLC26A2, PTCH1, FMNL1, ACTN1, NELFE, TMPRSS5, CTNND1, BTG3, C4A, GOSR2, EGFL8, PRRC2A, RNF5, AGER, SPPL2C, FNDC3A, ANKK1, CRB1, PHF2, NFATC1, FKBPL, TIGD6, EXD2, HLA-DQA2, FURIN, SERPING1, NOTCH4, PBX2, ACVR2A, FAM120A, SPATA32, ZNF804A, STH, SLC44A4, ORC4, MMAB, MYO1H, MBD5, NSF
Column: 41467_2018_3242_MOESM31_ESM.xlsx-Supplementary_Data_27-Unnamed_1
Caption: Supplementary Data 27

Paper: PMC5834468 (part 2 of 2)
